Paper: PMC2585058
Gene lists read by software from the paper's tables and supplementary files (Rummagene). Names were converted to human gene symbols, whatever the organism studied; row order is not kept.

Column: ppat.1000229.s002.xls-Sheet1-Unnamed_1
Caption: = 24 with their mean expression intensities, FDR and P values are presented in **Table S1**  1608 genes induced by M.tb (0.24 MB XLS)  Click here for additional data file
Genes (979): C1orf122, SLC1A2, CPD, ULK2, N4BP2L1, PRAM1, IFIT3, ARRB2, STK17A, PDE4DIP, XRN1, TNIK, ZNF160, ACSL3, N4BP1, SELENOS, IDH1, LY6K, DNAJB6, TNF, CRIM1, KLHL28, ARL17A, IL1B, FJX1, NXN, TNIP2, CD84, LRRC40, OLR1, BIRC3, SLC16A5, KLF9, E2F7, CLN8, CCL4, TNIP1, ESF1, ITGB8, SERPINE1, H3-3B, APOBEC3A, SPSB1, LRRK2, ZNF277, RAB38, SYT17, TP53INP2, NBPF1, MED13, PELI1, THBS1, EIF4G3, GDE1, SLF2, ATP2B1, CLIC4, PTGS2, ITGB3, PRR16, SVIL, NCS1, LIN7C, SQOR, CYRIA, TUBB2A, SLC35G2, ITCH, FES, ORAI3, BRAF, PTP4A1, ATP13A3, FRMD5, BANK1, UTP25, CDK13, THSD4, DST, NFKBIA, RDX, PCGF5, CXCL2, NXT2, OGFRL1, TXNL4B, TUBB6, EXOC5, TP53BP2, FGD2, KANK1, TIMMDC1, ANKRD28, RANBP2, ACSL5, TDRD7, TMEFF1, USP6NL, MED25, SLC25A32, UBE2E1, SRSF3, MOB3C, MCL1, CCNJ, ZBTB21, NLRC4, CCSER2, MAPRE1, ADAP2, AZIN1, CXCL11, ASXL1, SFXN1, SLC46A1, CD83, CSRP2, DUSP5, KIF1B, PDPN, EFCAB14, SLC25A33, IL12B, MAP3K4, TSR1, EIF4E, CD79B, ETNK1, TRPS1, ID3, DENND4A, XIAP, PLAGL2, OSM, TSLP, DDX21, ZNFX1, BZW1, TNFSF9, AKR1C1, PIK3R5, SLC35F5, FAIM, IAH1, RNF141, MAMLD1, MET, TNFAIP6, BTG3, MOB3B, AFF1, NRIP3, NFKBIZ, ZNF385B, HLA-DPA1, ATP8B1, UXS1, UBE2D2, GALNT4, HEY1, DRAM2, PHLDA1, POU2AF1, CASP5, IL36G, DENND5A, PSEN1, OSBP, NFIL3, RBM3, OAZ2, CPEB2, MAD1L1, MAP3K8, CIITA, ESRP2, TAOK1, IL1R1, GBP5, EIF1B, RGCC, IFI44L, NANOS1, PDGFRL, FAR2, XBP1, ZBTB4, HNRNPC, NAB1, FLI1, ABCB5, NRP2, VEGFA, IRF7, BCL2A1, CD226, AGO2, BAALC, AZI2, PHF11, RSAD2, HEXA, TLNRD1, CYB5A, GLIPR1, SLCO2B1, IL21R, ICAM1, SLC6A6, PDS5A, SRXN1, MCOLN2, ARL4A, CDC73, NAA50, CCL3, MYO1B, SELENOI, PDK4, RAB18, SMIM3, ESPL1, RIT1, ETS2, BACH1, DOK3, OTUD1, SNX24, TNFAIP2, GADD45G, IER5L, CHD2, MS4A6A, MED30, CHM, SHB, SLC43A3, FLT1, SLC2A3, SOCS3, WDFY2, GPR137B, SCD5, SLAMF1, CD36, ERN1, PPP6R2, THAP2, PANX1, CEP135, USP15, PMAIP1, BCAT1, EIF2AK2, GLUL, ACSL1, STARD7, NOP16, MTF1, EIF1AX, PNPT1, SAMD9L, SLC7A8, GLIS3, PIGW, AMPD3, TMEM107, RHEB, ZC3H7B, MX1, ZNF710, RPS6KA3, TPCN1, GABPB2, LRRFIP2, MAPKAP1, COL11A1, CTNNAL1, SLC11A2, ARF4, MZT2B, IFNGR1, SS18, COQ10B, HMGCS1, ZNF69, STRN3, LHFPL6, NAMPT, ING3, FBXO30, FOXO3, TNFSF15, RHOU, ALS2, MTMR2, ARRDC3, GCH1, IFFO1, DHX58, RAB10, FAM161B, LSS, PILRA, STARD4, ADA, CCL7, EAF1, FRY, LARP1B, STEAP3, CBL, CDC23, REL, RABL3, WBP4, NFKB1, PFKFB3, IFIT5, IDO1, MGAT2, IL10, PIK3AP1, SOD2, DOT1L, FZD2, ULBP2, MYOF, SESTD1, KPNA4, RAB8B, PPP1R15A, COL1A1, EIF6, SLC45A4, AQP9, CLEC4E, PSMA6, MTHFD2L, SUGCT, MAP2K3, KDELR2, BID, RRN3, IL1A, RELA, RCBTB2, CTSC, FAM13A, CSF1, PELO, TFPI2, RP2, BET1, OSBPL6, CEBPA, MGST1, NIBAN1, ELOVL7, MMP19, CREM, STX12, REEP4, ARMCX1, MREG, EHD1, CHST7, SCARF1, INHBA, EOGT, POLR1B, CAMK2G, C1orf162, EPS15L1, SNX9, NCOA7, SERPINF1, FGR, CLASP2, LAMP3, TIPARP, SERPINB8, RCAN1, BHLHE41, PPP4R3B, TMEM39A, LPL, SYNGR3, IL1RN, OSGIN2, NCOA2, CLEC4A, CXCL10, TMED8, SLC39A8, IPO5, IL7R, TMOD3, CAPN2, CCR2, MGLL, PLAUR, COBLL1, PNO1, RPS6KC1, VPS37A, CDCA7L, CHML, TMT1A, FOSL2, MAFF, NOCT, NLN, SAC3D1, METTL1, PARP14, TXN, MAP3K20, PI4K2B, SLC8A1, TBC1D12, PDE4C, ZNF697, PIM3, MGME1, BMP2K, ATP2C1, NUMB, NKX3-1, IRAK2, CSRNP1, HAS1, TNFRSF4, OTULINL, GPATCH2L, NABP1, CARMIL1, FGD4, ITPRID2, PSTPIP2, RHOF, MEF2C, HBEGF, DNAJC6, RAB12, RAP2C, SEC22B, PTGS1, HS3ST3B1, AVPI1, PAXIP1, MAP2K7, DAB2, OASL, ABHD3, RRP15, CCL20, KCNJ2, GPR132, PAQR8, PLA2G15, MIMS1, MASTL, TNFSF10, EREG, OLFML2B, KCTD20, MN1, VIM, ALCAM, CFLAR, CD58, OAS3, DESI1, UFM1, SPHK1, CD69, ZC3H12C, KLHDC8B, SCML1, JAG1, FCRL2, NLRP3, DRAM1, RIPK2, ZC3HAV1L, TRIM36, DYRK3, RGPD5, USP12, WTAP, B3GALT6, HVCN1, SFPQ, ELOA, EPAS1, ZFC3H1, CCNA1, FSD1L, PTGFRN, EIF3J, TCEAL9, SEC22C, TSC22D1, CCL8, FUT4, IL15, METAP2, RTP4, CSF2, SLC19A1, INPP5F, FAT3, SLC25A37, BCAR3, LIG4, CSNK1A1, ETF1, MAPK10, RAB22A, CCL5, MCTP1, TMF1, ITGAV, DHRS9, OAS2, ATF7IP, TNFAIP8, ZC3H12A, RFTN1, RBBP8, NFKB2, THBD, DCANP1, CCL2, CD274, FEZ1, NEURL3, PLPP5, GRAMD2B, IRAG2, CXCL1, IFI6, CHST13, CD300LF, BTBD7, ASCC3, MAP7, MINDY1, TNFRSF9, RAB33A, ACSS2, ARL5B, OXSR1, PTX3, TRAF1, PARG, ZBTB10, GSTA4, SLC6A16, MTHFR, PTCD1, RLIM, SLC7A11, RHOQ, PTPN12, UBE2B, ARPP19, MERTK, FYB1, FOSL1, ZFX, P2RX4, ANTXR2, CNOT2, GJB2, FERMT2, RNF19B, MMP7, TNS1, YIPF6, DLD, DNAJB4, GRAMD1A, NOC3L, RBBP6, RAB7B, RREB1, HRH1, PML, TLR2, DBNDD2, CTHRC1, ADORA3, MFHAS1, CNTLN, PHACTR4, CDKN2B, CNOT9, RAMP2, ZCCHC24, TRERF1, CXCL8, ITPR2, PPP4R2, PPP1R15B, DNAJB9, DPYSL3, CKB, RC3H1, SERPINB7, STK17B, PRXL2C, ANKLE2, SNX30, EIF5, IL24, PYCARD, PTPRO, PTS, PPP3CC, IER3, GOLT1B, G0S2, PLEKHA5, NDRG1, VAMP3, FAM117B, EPHA4, ATXN7L1, SGPP2, POLR1F, IL18, LONRF1, P2RX7, NDUFS8, KMO, SAMD9, B4GALT5, CRLF2, WNT5B, DUSP2, IL15RA, WNT5A, FNDC3B, PPP2CB, STX7, RERE, TCP11L1, NID1, MYO10, ABCC5, LTA4H, TRIP10, TLR7, PRKCB, VRK2, SLC15A2, HGF, PTEN, IFIT2, ZC3HAV1, CHST2, SLC22A3, MGAT4A, MAF, ADSS2, INSIG1, CXCL6, TFEC, BLZF1, SDC4, IFIT1, MYO1G, GLS, AGK, HELZ2, TREM1, TNC, IL19, AIFM2, NINJ1, PDE4B, ANKRD1, INHA, PFKFB2, SLCO4A1, NOLC1, PKD2, SASH1, CLEC7A, IFIH1, AP2A1, SLC16A6, CTR9, LIPA, DNAAF1, SLC35E1, TTC39B, ATP6V1H, ZNF718, CD80, ACVR2A, FDX1, CCDC112, DDIT4, SRC, IPO7, KYNU, NR3C1, IL6, CNTNAP2, DDX59, DNM1L, RAPH1, ARHGEF1, NRAS, CA13, GRK3, ID2, NUP58, CDO1, ZNRF1, NBPF11, NR4A3, HIVEP2, CXCL3, HERC6, CCL18, TBC1D9, SETDB2, PAK1, C6orf62, ATXN1, SERPINB2, RIF1, MSRB2, SMS, UPP1, UBAC1, MSANTD3, KLF6, TNFSF8, CEMIP, LCP2, XRCC2, ABI1, SLAMF7, ZCCHC10, ARRDC4, SNN, FYN, TRMT5, UAP1, FCAR, PLD1, BAZ1A, RIGI, BACH2, RUNX2, ZNF331, AKR1C2, CFB, RIOK3, KLC1, CAMSAP2, NEDD4L, ARID1B, SLC2A6, SAMSN1, BAIAP2L1, SINHCAF, RBM7, NAIP, PDSS1, PMEPA1, RIN2, PURB, CDKN1A, HERC5, DNAJC3, NISCH, PHLDA2, HSPA5, LAMB1, CD44, DPH3, LACC1, CXADR, RNF144B, STX11, RAB42, PDIA3, USP34, PLA2G4A, UBE2J1, KDM6B, CLDND1, ARFGAP3, PPM1K, ACSL4, STAT4, TFPI, PODNL1, ATF3, KBTBD8, PLSCR1, YRDC, ISG15, JUN, TUBE1, PCDH9, MFN1, GBP1, DUSP1, ZBTB43, LRRC37A2, SENP5, RHOBTB3, SLC7A1, CD55, GEM, CPEB4, IL2RA, NEIL1, CCL1, COXFA4L3, HIVEP1, ASAP2, RPL35A, TNIP3, JUNB, HES1, IFI44, SAV1, RAB21, CD180, BLNK, MTHFD2, IRAK3, GCLM, P2RX1, MACROD2, LRRC8B, RAP2B, TBC1D14, GPR84, MARCKS, BCL10, SLC7A5, RNMT, MYCL, ISG20, NBN, AKT3, OAS1, TPM4, VSIR, ZNF140, IFRD1, GFPT1, ZNRF2, CDK5RAP2, RGS1, F3, DUSP4, TMEM185B, RNF11, RAB11FIP1, PGM3, TJP2, CLEC2D, HHEX, SELENOK, TMED10, ARL8B, SH3GLB1, PTGER4, EPSTI1, SNX18, TPRA1, SPAG9, CLINT1, HTRA4, PLK3, EPB41L3, LACTB, SNX10, PLEKHF2, SLC22A23, PLEKHA3, MSC, GSDME, NPL, SLC41A2, SERPINB9, KDM6A, RYBP, CD96, CELF2, MX2, LRP12, RASGRP3, MYC, GBP2, SLFN5, TMEM41B, ZYG11B, ANXA5, CASP1, PXYLP1, CCDC59, XAF1, PSD3, CCRL2, COX15, CD38, FAM177A1, RAPGEF2, EBI3, ASAP1, PEA15, GBP3, EZH2, ITSN1, NUP35, PNRC1, FAM107B, CCL23, HCAR3, MAPK6, NQO1, PTGER2, DLGAP4, GMFB, UPB1, PPP1R2, HUS1, NUP98, ADORA2A, NDP, CD109, LIF, NIP7, RALA, ALOX5, KCNN4, MICALL1, KHNYN, MPZL1, KLF5, SAR1A, P2RY13, ADGRG2, NT5C3A, UBTD2, NR4A2, DOK2, CSF3, PLEK, TIMM17A, SEMA3C, SLC19A2, SPRED2, TCF7L2, GPR34, MINDY3, HSPA13, ADM, TAB2, RASGEF1B, ABCA1, AMDHD1, TCTN2, DDX3X, MFSD2A, GTPBP4, TNFAIP3, SOCS1
